Paper: PMC9631547
Source: Rummagene, which extracts columns of genes from supplementary tables. Genes are given as human symbols even where the study used another organism, and not in the table's order.

Column: advancesADV2021006351-suppl2.xlsx-Table_S3-The_gene_panel_included_coding_regions_with_2_bp_intronic_overlap_for_56_genes_and_2_miRNAs_as_well_as_NOTCH1_3_UTR
Caption: Click here for additional data file
Genes (56): EWSR1 IKZF3 RPS15 FUBP1 BIRC3 IRF4 BCOR CNOT3 BAX H1-4 TRAF3 TP53 NRAS SETD2 TRAF2 SAMHD1 ZMYM3 POT1 XPO1 NOTCH1 CHD2 BRAF RIPK1 SF3B1 CDKN2A KLHL6 H1-5 BAZ2A ATM BCL2 ASXL1 FAM50A NFKBIE H1-2 IGLL5 DDX3X PTPN11 MGA FBXW7 ELF4 DYRK1A GNB1 ZNF292 KRAS MAP2K1 CD79A MYD88 CD79B RBM46 CARD11 MED12 BRCC3 CHEK2 NXF1 CCND2 EGR2
